Gene lists read by software from the paper's tables and supplementary files (Rummagene). Names were converted to human gene symbols, whatever the organism studied; row order is not kept.

Genes (18): ABCA4, CA4, CERKL, CRB1, EYS, IMPDH1, OFD1, PDCD2, PRPF3, PRPF31, PRPF8, RHO, RP1, RP2, RP9, RPE65, RPGR, TULP1
Column: 41598_2022_17872_MOESM1_ESM.docx-0-Red_Panda_ID
Caption: details about the zoo, subjects and their husbandry practices are given in Supplementary material **1**  Supplementary Information

Paper: PMC9388642
